Paper: PMC8907429
Gene lists read by software from the paper's tables and supplementary files (Rummagene). Names were converted to human gene symbols, whatever the organism studied; row order is not kept.

Column: fimmu-13-839901.nxml--IRG-B
Caption: to construct the IRGPI. Finally, 31 IRGPs were filtrated to define the IRGPI ( **Table 2**)  Model information of IRGPIAMHR2GDNFNGFSPP1PI15NTSNFATC4PLAUFABP6CR2NOX4PRF1VAV3CD72SECTM1HMOX1IL1R1IRF9IL32IL11EGFNR1D1TNFRSF11ARARGTNFRSF10CCD28
Genes (26): AMHR2, CD28, CD72, CR2, EGF, FABP6, GDNF, HMOX1, IL11, IL1R1, IL32, IRF9, NFATC4, NGF, NOX4, NR1D1, NTS, PI15, PLAU, PRF1, RARG, SECTM1, SPP1, TNFRSF10C, TNFRSF11A, VAV3
